Paper: PMC6541967
Source: Rummagene, which extracts columns of genes from supplementary tables. Genes are given as human symbols even where the study used another organism, and not in the table's order.

Column: BMRI2019-3489305.nxml--UCSC_REFGENE_NAME
Caption: criteria and included rs10454134, rs176249, rs3808620, rs10176517, rs11247118, rs78016579, rs9461624, rs10492166, rs34929465, and rs6507921 (**Table 3**)  SNPs located in differential methylation CpG sites from EWAS in BDUBE2WHECW2MEF2AFBXO38MDC1CLECL1CAPZBRPL17;SNORD58C;U58
Genes (6): FBXO38 HECW2 UBE2W MEF2A MDC1 CAPZB
